Source: Rummagene, which extracts columns of genes from supplementary tables. Genes are given as human symbols even where the study used another organism, and not in the table's order.

Genes (13): CDH13, DAPK1, MLH1, ZNF331, STK11, CDO1, EGFR, DCLK1, CCND2, TWIST1, RUNX3, ZSCAN18, GRIN2B
Column: ijms-18-01111.nxml--Gene
Caption: DNA methylation of tumor suppressor genes. We summarized genes frequently methylated in cholangiocarcinoma in **Table 1**  Genes frequently methylated in cholangiocarcinomaMLH1DCLK1CDO1ZSCAN18ZNF331p14 (ARF)p16 (INK4a, CDKN2A)DAPKCCND2CDH13GRIN2BRUNX3TWIST1EGFRLKB1

Paper: PMC5485935
